Paper: PMC11733285
Source: Rummagene, which extracts columns of genes from supplementary tables. Genes are given as human symbols even where the study used another organism, and not in the table's order.

Column: 41467_2025_56048_MOESM1_ESM.pdf-13-CLIC4
Genes (5): DNMT1 RNF2 COL8A1 CDKL5 CARS1

Column: 41467_2025_56048_MOESM1_ESM.pdf-14-Target_gene
Genes (20): EPHA3 KLHL29 HBB EMX1 ZNF10 RUNX1 CCR5 CRTAP DNMT1 COL8A1 CLIC4 RNF2 FANCF TERT NLRC4 LRP5 EPHA8 VEGFA PLK1 CXCR4

Column: 41467_2025_56048_MOESM1_ESM.pdf-15-Target_gene; 41467_2025_56048_MOESM6_ESM.xlsx-Main_Fig_4-Unnamed_1
Genes (17): ZNF10 WNK1 NLGN1 CRTAP BCL2L13 COL8A1 GAB4 AHRR CLIC4 CARS1 TYW1B MLH1 KLHL29 ZMYM2 UNCX NLRC4 APEX1

Column: 41467_2025_56048_MOESM3_ESM.xlsx-Supplementary_Data_1-Unnamed_1
Genes (32): KLHL29 CRTAP TYW1B UNCX ZMYM2 ZNF10 NLGN1 CXCR4 CCR5 EPHA3 CARS1 LRP5 PLK1 AHRR DNMT1 GAB4 HBB VEGFA FANCF NLRC4 CLIC4 BCL2L13 APEX1 RUNX1 TERT WNK1 RNF2 EMX1 MLH1 EPHA8 CDKL5 COL8A1

Column: 41467_2025_56048_MOESM6_ESM.xlsx-Main_Fig_1-Unnamed_1; 41467_2025_56048_MOESM6_ESM.xlsx-Main_Fig_1-Unnamed_7; 41467_2025_56048_MOESM6_ESM.xlsx-Supplemetary_Fig_1-Unnamed_1; 41467_2025_56048_MOESM6_ESM.xlsx-Supplemetary_Fig_1-Unnamed_6
Genes (6): NLRC4 VEGFA COL8A1 HBB RNF2 CLIC4

Column: 41467_2025_56048_MOESM6_ESM.xlsx-Main_Fig_2-Unnamed_1
Genes (5): NLRC4 VEGFA HBB CLIC4 PLK1

Column: 41467_2025_56048_MOESM6_ESM.xlsx-Main_Fig_6-Unnamed_5
Genes (7): COL8A1 CDKL5 RNF2 CLIC4 FANCF CARS1 DNMT1

Column: 41467_2025_56048_MOESM6_ESM.xlsx-Supplemetary_Fig_2-Unnamed_1
Genes (5): HBB COL8A1 NLRC4 RNF2 CLIC4

Column: 41467_2025_56048_MOESM6_ESM.xlsx-Supplemetary_Fig_3-Unnamed_1
Genes (21): CRTAP LRP5 EMX1 CDKL5 RNF2 CXCR4 KLHL29 DNMT1 VEGFA TERT FANCF NLRC4 CCR5 RUNX1 COL8A1 CLIC4 HBB EPHA8 EPHA3 ZNF10 PLK1
